Paper: PMC10700137
Gene lists read by software from the paper's tables and supplementary files (Rummagene). Names were converted to human gene symbols, whatever the organism studied; row order is not kept.

Column: 41586_2023_6781_MOESM4_ESM.xlsx-Supplementary_Figure_7-Unnamed_1
Caption: Source data for Supplementary Fig. 7
Genes (6): AFM, ARSB, FMR1, KLK3, MECP2, ZNF185
